Paper: PMC6194557
Gene lists read by software from the paper's tables and supplementary files (Rummagene). Names were converted to human gene symbols, whatever the organism studied; row order is not kept.

Column: 12935_2018_Article_653.nxml--Gene
Caption: genes were regulated by miR-126 in our study, such as GRM8 and DACH1 (Table **4**)  Genes associated with miR-126 in miRNAs-TFs-target regulatory networkZMPSTE24DACH1EYA1RNF152GRM8ZNF354CMYT1PCSK2JPH1TMEM47XPR1
Genes (13): C3 CALCA CNR1 GNG3 GRM8 GSR H2BC3 IGF1 LYN MGP PRKAR2B SAA1 TXNRD1

Column: 12935_2018_Article_653.nxml--Genes
Genes (11): DACH1 EYA1 GRM8 JPH1 MYT1 PCSK2 RNF152 TMEM47 XPR1 ZMPSTE24 ZNF354C
